Source: Rummagene, which extracts columns of genes from supplementary tables. Genes are given as human symbols even where the study used another organism, and not in the table's order.

Genes (25): ACADS COL1A1 CREB3L2 EFNA5 GABBR2 GABRP GCSH HMGXB3 HSPA4L IGF1R IL12RB2 MADD NCOR2 PARP1 PRKAA1 PSRC1 PTPN12 RHOBTB2 RPH3AL RTEL1 SERBP1 STK32B THSD4 TLE1 TP53BP1
Column: 12859_2020_3633_MOESM2_ESM.xlsx-Paclitaxel-Genes
Caption: Lastly, gene ontology (GO) analyses, which were performed to understand the biological functions of **1**  Additional file 2: Supplementary Table 1. File type: Excel. Gene ontology and annotation analysis result of PDXGEM biomarkers

Genes (31): ADK ATG12 BUB3 CA1 CD58 CDK7 DCHS1 DLAT EPRS1 FMOD HACD3 HSPG2 ITCH ITGA7 LYPLA1 MEIS1 NCOA3 NDUFS1 PDSS1 PNPLA2 POLR3G PSMA4 RDX SCD SERPING1 SIRT3 THRA TKT TPR TUBA1A TXN
Column: 12859_2020_3633_MOESM2_ESM.xlsx-Erlotinib-Genes

Paper: PMC7336455
